Paper: PMC12665060
Source: Rummagene, which extracts columns of genes from supplementary tables. Genes are given as human symbols even where the study used another organism, and not in the table's order.

Column: PBI-23-5510.nxml-TABLE_1-Gene
Genes (6): CCL3, CD36, CTSD, IL1B, MT1X, PPARG
